Paper: PMC11850292
Source: Rummagene, which extracts columns of genes from supplementary tables. Genes are given as human symbols even where the study used another organism, and not in the table's order.

Column: TCA-16-e70025-s001.docx-0-Symbol
Genes (84): ABL1, APEX1, ATM, ATR, ATRIP, ATRX, BARD1, BAX, BBC3, BLM, BRCA1, BRIP1, CDC25A, CDC25C, CDK7, CDKN1A, CHEK1, CHEK2, CIB1, CRY1, CSNK2A2, DDB1, DDB2, DDIT3, ERCC1, ERCC2, EXO1, FANCA, FANCD2, FANCG, FEN1, GADD45A, GADD45G, H2AX, HUS1, LIG1, MAPK12, MBD4, MCPH1, MDC1, MLH1, MLH3, MPG, MRE11, MSH2, MSH3, NBN, NTHL1, OGG1, PARP1, PCNA, PMS1, PMS2, PNKP, PPM1D, PPP1R15A, PRKDC, RAD1, RAD17, RAD18, RAD21, RAD50, RAD51, RAD51B, RAD9A, RBBP8, REV1, RNF168, RNF8, RPA1, SIRT1, SMC1A, SUMO1, TOPBP1, TP53, TP53BP1, TP73, UNG, XPA, XPC, XRCC1, XRCC2, XRCC3, XRCC6
